Gene lists read by software from the paper's tables and supplementary files (Rummagene). Names were converted to human gene symbols, whatever the organism studied; row order is not kept.

Genes (5): IGF1, IGF2, CAPN1, TEAD1, MC4R
Column: 1349-0486-55-094.nxml--Gene
Caption: The allelic and genotypic frequencies of all genes are shown in **Table 2**  Allelic and genotypic frequencies and the Hardy–Weinberg equilibrium (HWE) of IGF-I, IGF-II, MC4R and CAPN1GenotypeAAIGF-IHWEIGF-IIMC4RCAPN1

Paper: PMC6756488
